Paper: PMC6339974
Source: Rummagene, which extracts columns of genes from supplementary tables. Genes are given as human symbols even where the study used another organism, and not in the table's order.

Column: fgene-09-00715.nxml--Gene
Caption: Table **4**  Significant genes (P-value < 2.5 × 10−6) identified by at least one of the G × E testsCCDC66PRDM8FGF5ADAMTS7P1BICDL2Time spent (in hours) eATP2B1ATP2B1-AS1
Genes (5): ATP2B1 BICDL2 CCDC66 FGF5 PRDM8
